Source: Rummagene, which extracts columns of genes from supplementary tables. Genes are given as human symbols even where the study used another organism, and not in the table's order.

Genes (6): GAPDH, RALYL, PTPRN, NMB, MDK, ABCC3
Column: DataSheet1.DOCX-0-Gene
Caption: Click here for additional data file

Genes (5): NMB, ABCC3, RALYL, PTPRN, MDK
Column: fgene-13-931938.nxml--Gene_symbol; fgene-13-931938.nxml--Ensembl_ID
Caption: tended to be protective factors, and their high expression was correlated with longer survival (**Table 3**)  Five mRNAs selected as prognosis-associated factors in GBMUpperENSG00000054356ENSG00000197696ENSG00000184672ENSG00000108846ENSG00000110492

Paper: PMC9305328
